Paper: PMC12545088
Gene lists read by software from the paper's tables and supplementary files (Rummagene). Names were converted to human gene symbols, whatever the organism studied; row order is not kept.

Column: Table_1.DOCX-0-ICD10
Genes (6): KRT71, KRT72, KRT73, KRT74, KRT75, KRT76
